Paper: PMC10753927
Gene lists read by software from the paper's tables and supplementary files (Rummagene). Names were converted to human gene symbols, whatever the organism studied; row order is not kept.

Column: v319.xml-Table_1-Transcript_name
Genes (11): FOXG1, GAPDH, GFAP, HOPX, NANOG, NR2F2, PAX6, SATB2, SOX1, STX1A, TBR1
